Source: Rummagene, which extracts columns of genes from supplementary tables. Genes are given as human symbols even where the study used another organism, and not in the table's order.

Genes (38): C22orf15, CADM3, CDH5, CDK14, CYB561A3, DDX54, DHX35, DLK2, DNAH9, EAF1, EPN3, FAM221B, FCN1, FGFR3, FPR1, GLTPD2, GPN1, H1-5, JAKMIP3, LACRT, MIER2, NEDD9, REPIN1, SOCS7, SPA17, TAB3, TAF1A, TCEANC, TMC8, TMEM102, TMEM38B, TRUB2, TTC31, VPS13C, WDR4, WDR76, ZC2HC1A, ZNF623
Column: 41540_2019_90_MOESM4_ESM.xlsx-CRC_GeneSets-Unnamed_261
Caption: of the data, the clusters of co-expression (subsequently referred to as modules, Supplemental Table **2**)  Supplemental Table 2

Genes (37): C22orf42, CALCB, CDH6, CDKN1C, DDX55, DIDO1, DMBX1, DNAJB8, DYNLT2B, EBF2, EPS8L1, FAS, FCRL3, FGFR4, FPR2, GNAT1, GPN3, H1-3, KCNE1, LEPR, NFYC, PTGES, RFC2, SPATA7, STPG1, TAF1, TAF5L, TMED1, TMEM107, TSC1, TTL, VPS18, WHAMM, XPO4, YOD1, ZC3H3, ZNF696
Column: 41540_2019_90_MOESM4_ESM.xlsx-CRC_GeneSets-Unnamed_262
Caption: of the data, the clusters of co-expression (subsequently referred to as modules, Supplemental Table **2**)  Supplemental Table 2

Genes (38): CA5A, CALCOCO1, CDH11, CDKN2B, CYP24A1, DENR, DIO3, DMC1, DOHH, EBLN2, EPS8L2, FBXO8, FCRL4, FGFRL1, FPR3, GNMT, H1-4, KCNH5, LGSN, NIPAL3, PTPRN2, RHBDD2, SPACA1, SPATA9, STX12, TAF9B, TARS1, THOC2, TMEM141, TMEM14A, TMEM168, TTLL5, VPS33B, YY2, ZBTB41, ZC3H13, ZFAND1, ZNF706
Column: 41540_2019_90_MOESM4_ESM.xlsx-CRC_GeneSets-Unnamed_263
Caption: of the data, the clusters of co-expression (subsequently referred to as modules, Supplemental Table **2**)  Supplemental Table 2

Genes (31): CA6, CALHM4, CDH12, CDO1, CYTH2, DEPDC1, DMP1, DOK1, EDA, ERLEC1, FBXO10, FDCSP, FGGY, FYB1, GP1BA, GRB14, H3C2, NMNAT1, SKIC8, SPAG5, SPCS2, SYF2, TATDN3, TIGD4, TMEM203, TMEM219, TMEM97, TTF1, ZCCHC4, ZDHHC20, ZNF101
Column: 41540_2019_90_MOESM4_ESM.xlsx-CRC_GeneSets-Unnamed_264
Caption: of the data, the clusters of co-expression (subsequently referred to as modules, Supplemental Table **2**)  Supplemental Table 2

Genes (37): CA10, CALML3, CDH13, CDR2L, D2HGDH, DEPDC1B, DKK4, DMRTA1, DPEP3, EFCAB7, ERN2, FCGBP, FERMT3, FHDC1, G0S2, GP2, GSTO1, H4C7, KCNK9, NOC2L, PUS7, RINT1, SPAG9, SPTLC2, TAF12, TBC1D8B, TBCE, TIMM8A, TMEM238L, TMEM245, TUBA4A, UBR7, WDR72, ZFAND6, ZFP41, ZMYM2, ZNF670
Column: 41540_2019_90_MOESM4_ESM.xlsx-CRC_GeneSets-Unnamed_265
Caption: of the data, the clusters of co-expression (subsequently referred to as modules, Supplemental Table **2**)  Supplemental Table 2

Genes (34): CA14, CALN1, CDH19, CEP170, DAGLA, DEPDC4, DLX4, DNAH1, DPPA4, EFHC1, ERO1A, FDXR, FFAR2, FHOD3, GAB3, GPAT2, GSTO2, H4C9, KCNS1, NOL9, R3HDM2, RNF32, SPOP, SPTSSA, TARDBP, TCEAL1, TDRKH, TIMM17B, TMEM101, TMEM250, TMEM256, VIPAS39, WDR73, ZMYM5
Column: 41540_2019_90_MOESM4_ESM.xlsx-CRC_GeneSets-Unnamed_266
Caption: of the data, the clusters of co-expression (subsequently referred to as modules, Supplemental Table **2**)  Supplemental Table 2

Genes (36): CABP4, CAMK2A, CDHR3, DAZAP1, DGKE, DMAC1, DNAH5, DRD4, EFNA2, ERRFI1, FFAR3, FGD2, FITM2, GAL3ST4, GPC2, GTF3C3, H4C13, KCNS2, MISP, NPHP4, RAC1, RNF216, SLC38A12, SRP54, SRP68, TCEAL4, TCEANC2, TFB2M, TMEM164, TOMM5, TUBB3, VRK1, WDR76, ZFYVE19, ZHX1, ZNF460
Column: 41540_2019_90_MOESM4_ESM.xlsx-CRC_GeneSets-Unnamed_267
Caption: of the data, the clusters of co-expression (subsequently referred to as modules, Supplemental Table **2**)  Supplemental Table 2

Genes (35): CABP5, CAMK2G, CDIP1, CERCAM, DHFR, DMD, DNAH8, DSCAML1, EHBP1, ETFDH, FFAR4, FGF23, FMO5, GAPT, GPR25, GTPBP4, H3-4, KCNV1, MKNK2, NRAS, RAD51D, RP9, SRPRB, SRSF1, TCEAL8, TCTN1, THEM4, TMEM185A, TMUB2, TOR1A, TUBB4B, VTI1B, WHAMM, ZNF106, ZNF7
Column: 41540_2019_90_MOESM4_ESM.xlsx-CRC_GeneSets-Unnamed_268
Caption: of the data, the clusters of co-expression (subsequently referred to as modules, Supplemental Table **2**)  Supplemental Table 2

Genes (35): CACNA1A, CAMKK1, CDK2AP1, CERS5, DCAF15, DHX9, DMRT2, DNAH9, DSPP, EIF3C, ETHE1, FGFR2, FGL2, FOCAD, GATA3, GPR27, GUCA1B, HMCN2, KCP, MOB2, NSD3, RALA, SRSF7, SSR3, TCEAL9, TECPR1, THSD7B, TNFAIP1, TNFSF13, TOR1B, TUSC1, WDFY2, YY2, ZNF16, ZNF592
Column: 41540_2019_90_MOESM4_ESM.xlsx-CRC_GeneSets-Unnamed_269
Caption: of the data, the clusters of co-expression (subsequently referred to as modules, Supplemental Table **2**)  Supplemental Table 2

Genes (35): CACNA1E, CAMKK2, CDK14, CES1, DCPS, DELE1, DHX37, DNAJA2, DNAJB8, DTNB, EIF4G3, ETV5, FGR, FHL2, FOXD2, GBP5, GPR31, GXYLT1, MORC2, NUDC, RAPGEF5, STARD3, STON2, TCEANC, THRAP3, TIMM17A, TMEM187, TOM1L1, TOM1L2, TOR2A, TXN, WDHD1, ZCCHC4, ZNF34, ZNF609
Column: 41540_2019_90_MOESM4_ESM.xlsx-CRC_GeneSets-Unnamed_270
Caption: of the data, the clusters of co-expression (subsequently referred to as modules, Supplemental Table **2**)  Supplemental Table 2

Genes (35): CACNA2D4, CAMKV, CDKN1C, CFAP36, CRACDL, DIABLO, DNAJC5, DOCK3, DUSP9, DYNLT2B, ELF2, EVA1C, FLI1, FOXO3, GFRA2, GPR39, HADHA, HMGCLL1, MPND, OMA1, RBAK, RPA3, STAT3, STRN3, TINAGL1, TMCO1, TMLHE, TOP3A, TOR4A, TP53I13, UAP1L1, WDR20, ZFAND6, ZNF250, ZNF710
Column: 41540_2019_90_MOESM4_ESM.xlsx-CRC_GeneSets-Unnamed_271
Caption: of the data, the clusters of co-expression (subsequently referred to as modules, Supplemental Table **2**)  Supplemental Table 2

Genes (33): CACNB2, CAPN13, CDKN2B, CFH, DCTPP1, DNA2, DNAJC6, DOHH, DUSP15, ELMOD2, F3, FKBP11, GFRA3, GRIA1, HADHB, HMGXB3, KIR2DL2, MPV17L2, RBM28, RSBN1L, STAT5B, STT3A, THOC2, TM2D1, TMEM9, TMSB4X, TP53, TPRN, TRAF4, UBAC1, WDR25, ZNF251, ZNF770
Column: 41540_2019_90_MOESM4_ESM.xlsx-CRC_GeneSets-Unnamed_272
Caption: of the data, the clusters of co-expression (subsequently referred to as modules, Supplemental Table **2**)  Supplemental Table 2

Genes (29): CACNB4, CAPNS2, CDO1, DCUN1D5, DNAJC9, DNM3, DOK1, DUSP26, ELOA2, F5, GGTA1, GRIN1, HASPIN, HMX1, MRI1, ORC1, RBM48, STRADA, STXBP6, TIGD4, TMCO4, TMEM79, TPCN1, TRAF2, TRAPPC2, TRIM37, UBAP1, ZFYVE19, ZSCAN2
Column: 41540_2019_90_MOESM4_ESM.xlsx-CRC_GeneSets-Unnamed_273
Caption: of the data, the clusters of co-expression (subsequently referred to as modules, Supplemental Table **2**)  Supplemental Table 2

Genes (32): CACNG2, CAPSL, CDR2L, CFHR2, DDA1, DNAJC10, DNMBP, DPEP3, FA2H, FLNB, FLT3, FOXQ1, GIMAP1, GRK1, HAT1, KIR3DS1, MRPL2, OSBPL9, RCC1L, STXBP4, STYX, TIMM8A, TMED5, TMEM183A, TRADD, TRIM32, TSEN54, UBAP2, YLPM1, ZNF106, ZNF333, ZSCAN29
Column: 41540_2019_90_MOESM4_ESM.xlsx-CRC_GeneSets-Unnamed_274
Caption: of the data, the clusters of co-expression (subsequently referred to as modules, Supplemental Table **2**)  Supplemental Table 2

Genes (32): CACNG4, CAPZA3, CEBPD, CFHR3, DDB1, DNAJC14, DNMT3A, DPPA4, ENC1, FLRT3, FLT3LG, FREM2, GIMAP4, GRM4, HAUS8, HOXC4, MRPL4, OSBPL11, REPIN1, SCRN1, SUMF2, SUMO2, TENT5A, TIMM17B, TMEM50A, TRAPPC1, TSPOAP1, UBE2R2, YY1, ZNF572, ZNF592, ZWILCH
Column: 41540_2019_90_MOESM4_ESM.xlsx-CRC_GeneSets-Unnamed_275
Caption: of the data, the clusters of co-expression (subsequently referred to as modules, Supplemental Table **2**)  Supplemental Table 2

Genes (34): CACNG5, CARD18, CEP170, CFL2, DDIAS, DNAJC21, DNMT3B, DRD4, EBF3, EPC1, FMNL1, FNIP2, GIMAP5, GRM7, HDAC4, HOXC6, KLHL1, MRPL34, OSCP1, RFC2, SACK1E, SEC61G, SUPT16H, SUPT4H1, TMEM164, TMEM52, TRIM16, TRMO, TSPYL2, TUBD1, UBQLN1, ZBTB8A, ZNF609, ZNF623
Column: 41540_2019_90_MOESM4_ESM.xlsx-CRC_GeneSets-Unnamed_276
Caption: of the data, the clusters of co-expression (subsequently referred to as modules, Supplemental Table **2**)  Supplemental Table 2

Genes (35): CACNG6, CARNS1, CGNL1, DDX10, DNAJC22, DNTTIP1, DSCAML1, EBF4, EEIG2, EPC2, FMO1, FOSL1, FTL, GIMAP6, GSG1L, HELB, HOXC13, KLHL34, MRPL54, PACC1, PAFAH2, RHBDD2, SEM1, SUPT6H, SYNE2, TMEM185A, TMEM53, TRUB2, TSPAN14, TSR2, TUBG1, URM1, ZBTB25, ZNF696, ZNF710
Column: 41540_2019_90_MOESM4_ESM.xlsx-CRC_GeneSets-Unnamed_277
Caption: of the data, the clusters of co-expression (subsequently referred to as modules, Supplemental Table **2**)  Supplemental Table 2

Genes (32): CACNG8, CERCAM, CH25H, DDX19A, DNAI7, DNM1L, DPEP1, DSPP, ECD, EPM2A, FOLR2, FOXA1, FXYD3, GIMAP7, GSK3B, HELLS, HP, KRABD1, MRPS12, PANK4, PHETA2, SUZ12, TIPE1, TMEM125, TSC1, TSPAN31, TXLNG, UBALD2, USP20, ZBTB42, ZNF706, ZNF770
Column: 41540_2019_90_MOESM4_ESM.xlsx-CRC_GeneSets-Unnamed_278
Caption: of the data, the clusters of co-expression (subsequently referred to as modules, Supplemental Table **2**)  Supplemental Table 2

Genes (30): CADM3, CERS5, CHFR, DOC2A, DPM1, DTNB, EEF1A2, EPM2AIP1, FAM114A1, FOXA2, FPR1, FYB2, GIMAP8, GUCA1A, HIBCH, HPN, KRT14, MTA1, PARK7, RINT1, SLC4A2, TDP1, TMEM167B, TMEM187, TSPYL4, UBA1, UBE2Z, VCP, ZC3H14, ZSCAN2
Column: 41540_2019_90_MOESM4_ESM.xlsx-CRC_GeneSets-Unnamed_279
Caption: of the data, the clusters of co-expression (subsequently referred to as modules, Supplemental Table **2**)  Supplemental Table 2

Genes (35): CALCB, CASR, CES1, CHL1, DDX28, DONSON, DPP10, DRC8, DUSP9, ERC1, FAM149A, FOXA3, FPR2, GABRA2, GLIPR2, GUCY2D, HIF1AN, HPR, KRT25, MTSS2, PARS2, RNF32, SLC12A9, SYNGR2, TECPR2, TMEM222, TMLHE, TOMM20, TSR1, TTF1, UBE2A, UNK, VPS13A, ZFR2, ZSCAN29
Column: 41540_2019_90_MOESM4_ESM.xlsx-CRC_GeneSets-Unnamed_280
Caption: of the data, the clusters of co-expression (subsequently referred to as modules, Supplemental Table **2**)  Supplemental Table 2

Genes (32): CALCOCO1, CATSPERZ, CFAP36, CHN1, DDX39A, DPCD, DUSP15, EFCAB12, ERCC6L2, FHIP1A, FOXD1, FPR3, GAD1, GLT1D1, GUCY2F, KRT38, MUS81, PATJ, RNF216, SLC25A13, SYNRG, TET2, TMEM234, TMSB4X, TOMM40L, TTC19, TUBA4A, UBE2D1, USP36, WDR5, ZFYVE21, ZWILCH
Column: 41540_2019_90_MOESM4_ESM.xlsx-CRC_GeneSets-Unnamed_281
Caption: of the data, the clusters of co-expression (subsequently referred to as modules, Supplemental Table **2**)  Supplemental Table 2

Genes (30): CALHM4, CBARP, CFH, CHPF, DDX49, DPY30, DUSP26, DYNC2I2, ELAVL3, ETAA1, FHIP1B, FOXP1, FYB1, GALNT6, HAAO, HJURP, HR, KRTAP2-3, MVB12A, PDE6D, RP9, SLC25A40, TACO1, TIMM9, TOR1AIP1, TRAPPC2, TVP23B, UBL4A, UTP6, ZFYVE26
Column: 41540_2019_90_MOESM4_ESM.xlsx-CRC_GeneSets-Unnamed_282
Caption: of the data, the clusters of co-expression (subsequently referred to as modules, Supplemental Table **2**)  Supplemental Table 2

Genes (29): CALML3, CBLN2, CHRDL1, DEAF1, DRC1, EXO5, FAM167A, FRK, G0S2, GAS2, GM2A, HAPLN2, HKDC1, KRTAP3-3, MYDGF, PEF1, PLAAT2, SLC35B4, TADA2A, TINF2, TOE1, TOR1AIP2, TUBB3, TXNDC17, UBQLN2, UTP18, VPS26C, XPO1, ZNF79
Column: 41540_2019_90_MOESM4_ESM.xlsx-CRC_GeneSets-Unnamed_283
Caption: of the data, the clusters of co-expression (subsequently referred to as modules, Supplemental Table **2**)  Supplemental Table 2

Genes (29): CALN1, CBLN3, CFHR2, CHRDL2, DEDD, DSN1, DSP, EXOC6B, FAM174B, FRMD3, GAA, GATD1, GMFG, HLTF, HRK, LACRT, LIPC, MYEOV, PEX14, SLC37A3, TBC1D16, TOR3A, TPRG1L, TUBB4B, UBB, UPF3B, VEZF1, ZBTB5, ZNF219
Column: 41540_2019_90_MOESM4_ESM.xlsx-CRC_GeneSets-Unnamed_284
Caption: of the data, the clusters of co-expression (subsequently referred to as modules, Supplemental Table **2**)  Supplemental Table 2

Genes (34): ATOSA, CAMK2A, CBLN4, CFHR3, CHRNA3, DEF8, DTYMK, DUSP16, EBF3, EXOG, FUT2, GAB3, GDPD5, GNA15, HDAC7, HMGN5, HSH2D, LDLRAD4, LIPF, MYH14, PGD, RPA3, SMIM29, TBCD, TMED8, TPM3, TRABD, TSPYL2, TUSC1, UBE2G1, UPRT, VPS25, ZBTB6, ZNF410
Column: 41540_2019_90_MOESM4_ESM.xlsx-CRC_GeneSets-Unnamed_285
Caption: of the data, the clusters of co-expression (subsequently referred to as modules, Supplemental Table **2**)  Supplemental Table 2

Genes (33): CAMK2G, CBY3, CFL2, CHST1, DEXI, DUSP18, DUSP6, EBF4, ERGIC2, FAIM, FAM221B, FUT3, GAL3ST4, GGH, GNB4, HMMR, LEPR, MYO9B, PHACTR4, RSBN1L, SMURF1, SOFU1, TEFM, TMED10, TRAPPC3, TRIP13, TSR2, TXN, USP22, USP9X, WDR45B, ZBTB34, ZNF484
Column: 41540_2019_90_MOESM4_ESM.xlsx-CRC_GeneSets-Unnamed_286
Caption: of the data, the clusters of co-expression (subsequently referred to as modules, Supplemental Table **2**)  Supplemental Table 2

Genes (33): CAMKK1, CC2D1B, CFAP251, CFLAR, CHST3, DGCR2, DUSP11, DYNLRB1, ECD, ERICH5, FAM24A, FAS, FUT6, GAPT, GGT7, GNGT2, HES7, HNRNPA0, HTR1A, LDAF1, LGSN, LMAN2L, PHF13, SND1, TEN1, TRIM33, TRMT1L, TXLNG, UAP1L1, USP11, UTRN, ZBTB43, ZNF496
Column: 41540_2019_90_MOESM4_ESM.xlsx-CRC_GeneSets-Unnamed_287
Caption: of the data, the clusters of co-expression (subsequently referred to as modules, Supplemental Table **2**)  Supplemental Table 2

Genes (27): CAMKK2, CCBE1, CGNL1, CHST7, DGKZ, DYNLT1, DYRK2, EEF1A2, FBXL16, FUT8, GATA3, GID8, GNLY, ICAM5, LMBR1L, NAGA, PIGF, TEPSIN, TMEM178B, TRIM47, TSEN15, TUT7, UBA1, UBAC1, USP27X, VPS37B, WIPF2
Column: 41540_2019_90_MOESM4_ESM.xlsx-CRC_GeneSets-Unnamed_288
Caption: of the data, the clusters of co-expression (subsequently referred to as modules, Supplemental Table **2**)  Supplemental Table 2

Genes (30): CAMKV, CCDC7, CH25H, CHST12, DHODH, DRC8, DYRK1A, E2F1, ESCO1, FAM76A, FBXO8, FXYD4, GBP5, GET1, GLCE, GPNMB, HGFAC, IGFALS, LMX1A, PIGV, SCRN1, TEX2, TMEM229B, TRIT1, TSNAX, UBAP1, UBE2A, UTP14A, VPS53, ZDHHC12
Column: 41540_2019_90_MOESM4_ESM.xlsx-CRC_GeneSets-Unnamed_289
Caption: of the data, the clusters of co-expression (subsequently referred to as modules, Supplemental Table **2**)  Supplemental Table 2

Genes (27): CAPN13, CCDC13, CHFR, CHST14, DHPS, DYRK4, EFCAB12, ETFRF1, FBXO10, GABRP, GFRA2, GMEB2, GPR18, HNRNPF, IGFBP1, PINK1, SEC61G, SNX13, TEX46, TMEM237, TRMT2A, TSTD1, UBAP2, UBE2D1, WBP1, ZFAND5, ZMAT5
Column: 41540_2019_90_MOESM4_ESM.xlsx-CRC_GeneSets-Unnamed_290
Caption: of the data, the clusters of co-expression (subsequently referred to as modules, Supplemental Table **2**)  Supplemental Table 2

Genes (28): CAPNS2, CCDC30, CHL1, CHST15, DHRS2, E2F6, ELAVL3, ETNK2, FAM111A, FCGBP, GALNT5, GFRA3, GNAS, GPR34, H1-5, HNRNPH3, LYSET, NCLN, PITHD1, SEM1, TRMT5, TTC13, UBE2R2, UBL4A, UXT, WRAP53, ZFP37, ZNF652
Column: 41540_2019_90_MOESM4_ESM.xlsx-CRC_GeneSets-Unnamed_291
Caption: of the data, the clusters of co-expression (subsequently referred to as modules, Supplemental Table **2**)  Supplemental Table 2

Genes (28): CAPSL, CCDC54, CHN1, CHSY1, DHX38, ECHDC1, EDEM2, ETV2, FDXR, GALNT7, GGTA1, GNG4, GPR65, H1-3, HNRNPR, HYCC2, NDUFA3, PKN2, SRPK2, TK1, TMX1, TSPAN17, UAP1, UBQLN1, UBQLN2, VAMP7, ZMYND19, ZNHIT3
Column: 41540_2019_90_MOESM4_ESM.xlsx-CRC_GeneSets-Unnamed_292
Caption: of the data, the clusters of co-expression (subsequently referred to as modules, Supplemental Table **2**)  Supplemental Table 2

Genes (31): CAPZA3, CCDC60, CHPF, CHSY3, DLAT, ECT2, EDN1, ENDOV, EVPLL, FAM133B, FFAR3, GALNT8, GIMAP1, GOLIM4, GPR82, H1-4, HSPA14, IL12A, NDUFA7, PLCB3, SLC4A2, SSBP1, TLCD1, TOX4, TTC4, UBAP2L, UPF3B, URM1, VBP1, YPEL3, ZNF189
Column: 41540_2019_90_MOESM4_ESM.xlsx-CRC_GeneSets-Unnamed_293
Caption: of the data, the clusters of co-expression (subsequently referred to as modules, Supplemental Table **2**)  Supplemental Table 2

Genes (27): CARD18, CHRDL1, CIART, DMAC2, DRC2, EDRF1, EEA1, EVX1, FFAR4, GALNT12, GIMAP4, GOLT1A, GPR84, H3C2, HSPD1, NDUFA11, PLEKHB2, SLC12A9, TLK2, TRAF3, TTC29, UBE2Q1, UPRT, USP20, VMA21, YPEL5, ZNF367
Column: 41540_2019_90_MOESM4_ESM.xlsx-CRC_GeneSets-Unnamed_294
Caption: of the data, the clusters of co-expression (subsequently referred to as modules, Supplemental Table **2**)  Supplemental Table 2

Genes (28): CARNS1, CHRDL2, CILP, DMPK, EEF1AKMT2, EEPD1, EXD3, FGFR2, FHIP2A, GATA6, GIMAP5, GPATCH1, GPR171, H4C7, HSPE1, IL34, NDUFA13, PLEKHG1, SLC25A13, TMC6, TRAPPC6B, TTF2, UBE2T, USP9X, VCP, WWC3, YWHAE, ZNF510
Column: 41540_2019_90_MOESM4_ESM.xlsx-CRC_GeneSets-Unnamed_295
Caption: of the data, the clusters of co-expression (subsequently referred to as modules, Supplemental Table **2**)  Supplemental Table 2

Genes (29): CHRNA3, CLDN5, DNAH10, DNAI7, EFCAB6, EIF2B1, FAM161B, FHL2, GBA2, GIMAP6, GPD1L, GPR183, H4C9, HYAL4, ING4, NDUFB7, PLEKHM2, SLC25A40, STARD3NL, TEKTL1, TMC8, TRIP11, TXLNA, UBQLN4, USP11, VPS13A, XIAP, ZBTB4, ZNF658
Column: 41540_2019_90_MOESM4_ESM.xlsx-CRC_GeneSets-Unnamed_296
Caption: of the data, the clusters of co-expression (subsequently referred to as modules, Supplemental Table **2**)  Supplemental Table 2

Genes (25): CHST1, CLDN11, DNAJA3, EFNA1, EIF2B4, ERGIC2, EXOC3L4, FAM186A, GCH1, GIMAP7, GPR143, GPSM3, H4C13, HYKK, NDUFS7, PLPBP, SLC35B4, STK31, TMED1, TTC5, TXNDC12, UCHL5, USP27X, WDR5, ZC3H12D
Column: 41540_2019_90_MOESM4_ESM.xlsx-CRC_GeneSets-Unnamed_297
Caption: of the data, the clusters of co-expression (subsequently referred to as modules, Supplemental Table **2**)  Supplemental Table 2

Genes (30): CASR, CHST3, CLEC3B, DNAJB2, DYNC2I2, EFNA3, EIF3A, ERICH5, F7, FAM193B, FKBP11, GCK, GIMAP8, GPR157, GRAP2, H3-4, IDE, IP6K3, NFIX, ODAD3, PLPP5, SLC37A3, STK39, TMEM14A, TTC8, TYW3, UFC1, UTP14A, XK, ZFP3
Column: 41540_2019_90_MOESM4_ESM.xlsx-CRC_GeneSets-Unnamed_298
Caption: of the data, the clusters of co-expression (subsequently referred to as modules, Supplemental Table **2**)  Supplemental Table 2

Genes (25): CATSPERZ, CHST7, CLEC11A, DNLZ, EFNA4, EIF4B, GCNT3, GLIPR2, GPR160, GRIK3, HMCN2, INSYN2A, ISLR2, KASH5, NFKB2, PNKD, SMIM29, STMP1, TMEM97, TTC31, UBE2J2, UHMK1, XPO1, YIPF6, ZNF18
Column: 41540_2019_90_MOESM4_ESM.xlsx-CRC_GeneSets-Unnamed_299
Caption: of the data, the clusters of co-expression (subsequently referred to as modules, Supplemental Table **2**)  Supplemental Table 2

Genes (27): CBARP, CCDC157, CHST12, CLEC14A, DNM2, EIF2AK3, EIF4G2, ESCO1, FAM204A, FLNB, GDA, GLT1D1, GPSM2, GRN, ILKAP, ISY1-RAB43, NFKBIB, PODXL2, SMURF1, STRIP2, TTL, UBR4, UNC5D, UXT, ZBTB33, ZBTB5, ZNF232
Column: 41540_2019_90_MOESM4_ESM.xlsx-CRC_GeneSets-Unnamed_300
Caption: of the data, the clusters of co-expression (subsequently referred to as modules, Supplemental Table **2**)  Supplemental Table 2

Genes (27): CBLN2, CCDC158, CHST14, CLIC4, DNMT1, EIF2S2, EIF5A2, ETFRF1, FAAP100, FLRT3, GFI1, GPX2, GSDME, HMGCLL1, IMMT, IZUMO4, POMGNT1, SND1, STX1A, TASOR, TMEM101, TTLL5, UQCRH, URB2, VAMP7, ZBTB6, ZDHHC9
Column: 41540_2019_90_MOESM4_ESM.xlsx-CRC_GeneSets-Unnamed_301
Caption: of the data, the clusters of co-expression (subsequently referred to as modules, Supplemental Table **2**)  Supplemental Table 2

Genes (23): CBLN3, CCDC177, CHST15, CLIC6, DNTT, EIF5B, ETNK2, FAM219B, FNIP2, GM2A, GRB7, HMGXB3, IMP4, JMJD7, NOSIP, SLC38A12, STYXL1, USP21, USP48, VBP1, ZBTB34, ZFX, ZSWIM7
Column: 41540_2019_90_MOESM4_ESM.xlsx-CRC_GeneSets-Unnamed_302
Caption: of the data, the clusters of co-expression (subsequently referred to as modules, Supplemental Table **2**)  Supplemental Table 2

Genes (29): CBLN4, CCDC178, CHSY1, CLIP3, DOCK6, EIF6, EIPR1, ETV2, FAM227B, FOSL1, GJB3, GMFG, GRIP1, GZMA, HMX1, ING5, KANK3, NR1H2, PPCS, SYPL1, TLCD3B, TMUB2, UBR7, UTP11, VMA21, VPS45, ZBTB43, ZFYVE9, ZSWIM8
Column: 41540_2019_90_MOESM4_ESM.xlsx-CRC_GeneSets-Unnamed_303
Caption: of the data, the clusters of co-expression (subsequently referred to as modules, Supplemental Table **2**)  Supplemental Table 2

Genes (29): CBY3, CCKAR, CHSY3, CLIP4, DIPK1B, DOT1L, ELAVL2, EMG1, EVPLL, FANCL, FOXA1, GJB5, GNA15, GRM8, GZMH, INPP5A, KCNC4, NR2C2AP, PPIE, SNX13, TAF6, TNFAIP1, TUT7, USF1, VANGL1, VPS72, WDR13, ZMYM3, ZZEF1
Column: 41540_2019_90_MOESM4_ESM.xlsx-CRC_GeneSets-Unnamed_304
Caption: of the data, the clusters of co-expression (subsequently referred to as modules, Supplemental Table **2**)  Supplemental Table 2

Genes (28): CC2D1B, CCL16, CIART, CLMP, DPAGT1, ELMO2, ENPP4, EVX1, FARSB, FOXA2, GARIN4, GJC2, GNB4, GSPT2, GZMK, HOXC4, INTS13, KCNF1, NRAP, PPIH, SOX9, TAX1BP1, TOM1L1, VIPAS39, VPS13D, WDR45, ZDHHC12, ZNF75D
Column: 41540_2019_90_MOESM4_ESM.xlsx-CRC_GeneSets-Unnamed_305
Caption: of the data, the clusters of co-expression (subsequently referred to as modules, Supplemental Table **2**)  Supplemental Table 2

Genes (28): CCBE1, CCL25, CILP, CLU, DPF2, EMILIN3, ENTPD7, EXD3, FBXL4, FOXA3, GLYR1, GNGT2, GSS, H1-10, HOXC6, IPO8, KCNG2, NRGN, PPP1R8, SACK1C, TBL2, TOP2A, VRK1, WASF2, WDR70, WWC3, ZFAND5, ZNF182
Column: 41540_2019_90_MOESM4_ESM.xlsx-CRC_GeneSets-Unnamed_306
Caption: of the data, the clusters of co-expression (subsequently referred to as modules, Supplemental Table **2**)  Supplemental Table 2

Genes (28): CCDC7, CCM2L, CLDN5, CMA1, DPP3, ENGASE, EPB41, FAM131C, FBXL17, FOXD1, GMDS, GNLY, GTF2IRD1, HACD4, HOXC13, IQGAP3, KCNH3, NRSN2, PRDX1, SRPK2, TES, TP53I13, VTI1B, WLS, XIAP, YOD1, ZFP37, ZNF275
Column: 41540_2019_90_MOESM4_ESM.xlsx-CRC_GeneSets-Unnamed_307
Caption: of the data, the clusters of co-expression (subsequently referred to as modules, Supplemental Table **2**)  Supplemental Table 2

Genes (28): CCDC13, CCNA1, CLDN11, DRAP1, ENPP3, EPHB1, EXOC3L4, FAM163A, FBXO3, FOXP1, GMPR, GNPDA2, GUCY2C, HAPLN3, HP, IWS1, KCNH4, LIPC, NT5DC2, PRKCZ, SSBP1, THAP5, TRAF4, WDFY2, WRAP73, ZBTB41, ZMYND19, ZNF280C
Column: 41540_2019_90_MOESM4_ESM.xlsx-CRC_GeneSets-Unnamed_308
Caption: of the data, the clusters of co-expression (subsequently referred to as modules, Supplemental Table **2**)  Supplemental Table 2

Genes (29): CCDC30, CCR3, CLEC3B, CMTM3, DTX4, ENPP5, EPRS1, F7, FAM170A, FBXO9, FRK, GNA11, GPNMB, H1-0, HAVCR2, HPN, KANSL2, KCNJ9, LIPF, NUCB1, PRMT6, THAP10, TRIM37, WDHD1, XK, YARS1, ZNF101, ZNF189, ZNF449
Column: 41540_2019_90_MOESM4_ESM.xlsx-CRC_GeneSets-Unnamed_309
Caption: of the data, the clusters of co-expression (subsequently referred to as modules, Supplemental Table **2**)  Supplemental Table 2

Genes (27): CCDC54, CCR4, CLEC11A, CMTM6, DUS2, ENTPD5, ERCC3, FBXO11, FRMD3, GNA14, GPR18, H2AJ, HCAR3, HPR, KCMF1, KCNK3, NUDT2, PRPF38A, SOFU1, TMED4, TSEN54, WDR20, YBX1, YIPF6, ZBTB35, ZNF367, ZNF674
Column: 41540_2019_90_MOESM4_ESM.xlsx-CRC_GeneSets-Unnamed_310
Caption: of the data, the clusters of co-expression (subsequently referred to as modules, Supplemental Table **2**)  Supplemental Table 2

Genes (25): CCDC60, CCR9, CLEC14A, CMTM7, DUS3L, EPB41L1, ERCC4, FBXW7, FRZB, GNAI1, GPR34, HCK, KCNQ2, LMAN2L, MACROH2A2, NUMA1, POGLUT3, PSMA5, STARD3NL, TMEM60, TSPOAP1, WDR25, YIPF1, ZBTB33, ZNF510
Column: 41540_2019_90_MOESM4_ESM.xlsx-CRC_GeneSets-Unnamed_311
Caption: of the data, the clusters of co-expression (subsequently referred to as modules, Supplemental Table **2**)  Supplemental Table 2

Genes (29): CCT8L2, CLIC4, CNGA3, DRC2, DUSP8, EPB41L2, ERCC8, FAAP100, FAM185A, FBXW12, FUT2, GNAQ, GPR65, HAVCR1, HCLS1, HR, KDM2B, KDM8, LMBR1L, NUP62, PSMB2, STK31, TMEM106B, TUBD1, YRDC, ZDHHC9, ZNF622, ZNF658, ZXDA
Column: 41540_2019_90_MOESM4_ESM.xlsx-CRC_GeneSets-Unnamed_312
Caption: of the data, the clusters of co-expression (subsequently referred to as modules, Supplemental Table **2**)  Supplemental Table 2

Genes (26): CD1A, CLIC6, CNIH3, E2F4, EPB41L4B, ERI2, FUT3, GNE, GPR82, HCAR1, HCST, KEL, KIFBP, LMX1A, OIT3, PLAAT2, PSRC1, SLX9, STK39, TMEM116, TUBG1, YLPM1, YTHDF2, ZFX, ZNF670, ZXDB
Column: 41540_2019_90_MOESM4_ESM.xlsx-CRC_GeneSets-Unnamed_313
Caption: of the data, the clusters of co-expression (subsequently referred to as modules, Supplemental Table **2**)  Supplemental Table 2

Genes (25): ATOSB, CD5, CLIP3, CNN1, E2F7, EPB41L5, ERLIN1, FGF9, FUT6, GNG5, GPR84, HHEX, HRK, KIAA0319, KIF11, OPA3, PTGFRN, STMP1, TEKTL1, TLCD3B, TMEM120A, TSLIG1, UBALD2, YY1, ZFYVE9
Column: 41540_2019_90_MOESM4_ESM.xlsx-CRC_GeneSets-Unnamed_314
Caption: of the data, the clusters of co-expression (subsequently referred to as modules, Supplemental Table **2**)  Supplemental Table 2

Genes (23): CD5L, CLIP4, CNNM2, DIPK1B, E4F1, EPCAM, ERMARD, FIP1L1, FUT8, GNPTAB, GPR171, HDAC11, HIVEP3, HSH2D, KIAA1328, KIF15, OR6A2, PTPRF, STRIP2, UBE2Z, ZBTB37, ZBTB8A, ZMYM3
Column: 41540_2019_90_MOESM4_ESM.xlsx-CRC_GeneSets-Unnamed_315
Caption: of the data, the clusters of co-expression (subsequently referred to as modules, Supplemental Table **2**)  Supplemental Table 2

Genes (24): CD22, CLMP, CNP, EARS2, EPDR1, ERP29, FAM228A, FXYD4, GARIN4, GOLGB1, GPR183, HELZ2, HK3, KIAA1614, KIF18A, ODAD3, OR12D2, PUM1, STX1A, TMEM139, UNK, ZBTB25, ZBTB48, ZNF75D
Column: 41540_2019_90_MOESM4_ESM.xlsx-CRC_GeneSets-Unnamed_316
Caption: of the data, the clusters of co-expression (subsequently referred to as modules, Supplemental Table **2**)  Supplemental Table 2

Genes (25): CD40, CLU, CNPY4, ECI1, EPHB2, ESPL1, FAM236B, FLCN, GABRP, GOLM1, GPSM3, HENMT1, HLA-DMA, HTR1A, KASH5, KIF18B, LTO1, PUSL1, SACK1C, STYXL1, TMEM176A, USP36, ZBTB42, ZCCHC17, ZNF182
Column: 41540_2019_90_MOESM4_ESM.xlsx-CRC_GeneSets-Unnamed_317
Caption: of the data, the clusters of co-expression (subsequently referred to as modules, Supplemental Table **2**)  Supplemental Table 2

Genes (23): CCDC157, CD80, CMA1, CNR1, ECSIT, EPHB3, EXOC2, FAM131C, GAL3ST1, GPA33, GRAP2, HES6, HLA-DMB, IBA57, KIF20A, KIF2B, RAB11FIP1, SYCP2L, TMEM176B, UTP6, ZC3H14, ZDHHC18, ZNF275
Column: 41540_2019_90_MOESM4_ESM.xlsx-CRC_GeneSets-Unnamed_318
Caption: of the data, the clusters of co-expression (subsequently referred to as modules, Supplemental Table **2**)  Supplemental Table 2

Genes (24): CCDC158, CD200R1, CNRIP1, EDC3, EPHX2, EXOC6, FAM163A, FATE1, GALNT5, GPAT3, GRIK3, HILPDA, HLA-DOA, ICAM5, KIF13A, KIF20B, PAF1, RAD54L, SYPL1, TMEM209, UTP18, ZFAND2B, ZFR2, ZNF280C
Column: 41540_2019_90_MOESM4_ESM.xlsx-CRC_GeneSets-Unnamed_319
Caption: of the data, the clusters of co-expression (subsequently referred to as modules, Supplemental Table **2**)  Supplemental Table 2

Genes (24): CCDC163, CD207, CMTM3, CNTN4, EDC4, EPS8, EXOSC1, FAM170A, FBLL1, GALNT7, GPR37, GRK4, HLA-DPA1, HM13, IFNA16, KIF21A, PAFAH1B3, RAP1A, TAF6, TMEM243, VEZF1, ZFYVE1, ZMPSTE24, ZNF449
Column: 41540_2019_90_MOESM4_ESM.xlsx-CRC_GeneSets-Unnamed_320
Caption: of the data, the clusters of co-expression (subsequently referred to as modules, Supplemental Table **2**)  Supplemental Table 2

Genes (24): CCDC177, CD300LG, CMTM6, CNTNAP1, EED, ERBB3, EZR, FBP2, GALNT8, GPRC5A, GRN, HLA-DPB1, HMGCS2, IGFALS, KIF24, KIR2DS4, PAK4, RBM15, TAX1BP1, TMEM248, VPS25, ZFYVE21, ZNF436, ZNF630
Column: 41540_2019_90_MOESM4_ESM.xlsx-CRC_GeneSets-Unnamed_321
Caption: of the data, the clusters of co-expression (subsequently referred to as modules, Supplemental Table **2**)  Supplemental Table 2

Genes (23): CCDC178, CDC20B, CMTM7, COL1A1, ERBIN, FAF2, FNBP4, GALNT12, GPRIN2, GSDME, HLA-DQA1, HNF4A, IGFBP1, KLF15, KLHL12, PARVB, RCC1, TBL2, TMEM270, WDR45B, ZFYVE26, ZNF593, ZNF674
Column: 41540_2019_90_MOESM4_ESM.xlsx-CRC_GeneSets-Unnamed_322
Caption: of the data, the clusters of co-expression (subsequently referred to as modules, Supplemental Table **2**)  Supplemental Table 2

Genes (22): CCDC198, CDH8, CFAP251, CNGA3, COL1A2, EEF2, FAH, FAM185A, FBXO2, FOXJ3, GATA6, GRAMD1B, HLA-DQA2, HS6ST1, KLK14, KMT5A, PDCD2L, RCC2, TEF, TMUB1, ZNF691, ZNF79
Column: 41540_2019_90_MOESM4_ESM.xlsx-CRC_GeneSets-Unnamed_323
Caption: of the data, the clusters of co-expression (subsequently referred to as modules, Supplemental Table **2**)  Supplemental Table 2

Genes (24): CCKAR, CDH9, CNIH3, COL3A1, EEF2KMT, EREG, FAHD2A, FBXO24, FRA10AC1, GBA2, GRAMD1C, GZMA, HLA-DQB1, HSD11B2, KLK15, KNTC1, PET100, REEP3, SLX9, TES, TNPO3, WIPF2, ZNF219, ZRSR2
Column: 41540_2019_90_MOESM4_ESM.xlsx-CRC_GeneSets-Unnamed_324
Caption: of the data, the clusters of co-expression (subsequently referred to as modules, Supplemental Table **2**)  Supplemental Table 2

Genes (22): ATOSB, CCL16, CDH10, CNN1, COL4A1, EEFSEC, ERGIC3, FAIM2, FBXO44, GCH1, GET1, GSDMB, GZMH, HUNK, IL12A, KPNA1, PGAP2, RER1, THAP5, TNRC18, ZNF410, ZXDA
Column: 41540_2019_90_MOESM4_ESM.xlsx-CRC_GeneSets-Unnamed_325
Caption: of the data, the clusters of co-expression (subsequently referred to as modules, Supplemental Table **2**)  Supplemental Table 2

Genes (19): CCL25, CDH16, CNNM2, COL4A2, ERICH2, FCER1A, GCK, GSKIP, GZMK, HLA-DQB2, KPNA2, KREMEN1, PGLS, RERE, SHLD2, THAP10, ZMAT5, ZNF484, ZXDB
Column: 41540_2019_90_MOESM4_ESM.xlsx-CRC_GeneSets-Unnamed_326
Caption: of the data, the clusters of co-expression (subsequently referred to as modules, Supplemental Table **2**)  Supplemental Table 2

Genes (22): CCM2L, CDH20, CNP, COL4A5, ERN1, FAM228A, FCF1, GCNT3, GSTA1, H1-10, HLA-DRA, ID1, IL34, KPNA4, KREMEN2, PHRF1, RLF, SACK1B, TMED4, TRIM24, ZNF207, ZNF496
Column: 41540_2019_90_MOESM4_ESM.xlsx-CRC_GeneSets-Unnamed_327
Caption: of the data, the clusters of co-expression (subsequently referred to as modules, Supplemental Table **2**)  Supplemental Table 2

Genes (23): CCNA1, CDH22, CNPY4, COL5A1, EHBP1L1, ERP27, FAM236B, FCHO1, FTH1, GDA, GSTA2, HACD4, HLA-DRB1, ID2, ING4, KRAS, KRT24, PIAS4, RNF11, TMEM60, TRIM50, TSLIG3A, ZNF652
Column: 41540_2019_90_MOESM4_ESM.xlsx-CRC_GeneSets-Unnamed_328
Caption: of the data, the clusters of co-expression (subsequently referred to as modules, Supplemental Table **2**)  Supplemental Table 2

Paper: PMC6459838 (part 25 of 35)
